Paper: PMC7574544
Source: Rummagene, which extracts columns of genes from supplementary tables. Genes are given as human symbols even where the study used another organism, and not in the table's order.

Column: rsob-10-200088.nxml--locus
Caption: enhancer elements they occur in. For completeness, we summarize selected and additional studies in **table 1**  Summary of experimental studies of regulatory elements and trait-associated variants in cardiovascular disease. Abbreviations: ECs, endothelial cells; SMCs, smooth muscle cells; VSMCs, vascular smooth muscle cells; iPSCs, induced pluripotent stem cells; iPSC-CMs, cardiomyocytes derived from induced pluripotent stem cells; ESC-CMs, cardiomyocytes derived from embryonic stem cells; HCFs, human cardiac fibroblastsCDKN2A/BCDKN2B-AS1CDKN2A/BCDKN2B-AS1PHACTR1SMAD3PLPP3TBX5MTRRGATA4PBX1NOS1APKCNH2PRKCAPITX2cGJA1KCNN3ZFHX3PRRX1SCN10ASCN5ASCN5AMYL2MYH7MYH7DSG2FTO/IRX3
Genes (14): DSG2, GATA4, KCNH2, MTRR, MYH7, NOS1AP, PBX1, PHACTR1, PLPP3, PRKCA, PRRX1, SCN5A, SMAD3, TBX5
